Source: Rummagene, which extracts columns of genes from supplementary tables. Genes are given as human symbols even where the study used another organism, and not in the table's order.

Genes (43): AMZ1 ARPC2 BSN CARD9 CCDC122 DYDC2 EFNA1 ENOX1 ERAP2 ETS2 FADS1 FADS2 FDPS FUT2 GATD3 GMPPB ICOSLG IL18R1 INPP5E IRGM JAZF1 KLHDC8B LACC1 LOC400499 MTMR3 MXD3 NDFIP1 NPIPB9 NTN5 PTPN2 RARA RBM6 RGS14 RNFT1 SCAMP3 SH2B1 SKAP2 SLC12A5 SLC16A10 STARD3 THBS3 TMBIM1 TNFSF8
Column: mmc2.xlsx-S4-Unnamed_1

Paper: PMC12648484
